Paper: PMC8097994 (part 2 of 2)
Source: Rummagene, which extracts columns of genes from supplementary tables. Genes are given as human symbols even where the study used another organism, and not in the table's order.

Column: 12711_2021_632_MOESM11_ESM.xlsx-TableS10_GM-Unnamed_101
Genes (30): ARHGDIA, ARID4B, ATL3, ATXN7L3, BRWD1, BTAF1, CACUL1, CHD6, CPSF2, G3BP2, KLHDC10, MRPS27, MTMR10, MYO1B, NCBP1, NCOA2, NFIA, PRRC2C, PUM2, PWWP2A, RBFOX2, RER1, SIRT1, SLAIN2, SLC39A14, SMC2, SPRED1, SYPL1, TRPC4AP, TSC22D2

Column: 12711_2021_632_MOESM11_ESM.xlsx-TableS10_LIVER-Unnamed_2
Genes (538): ABCF1, ABHD13, ABI2, ABL2, ACACA, ACOX3, ACP2, ACSL4, ACTR2, ACTR3, ACVR1B, ACVR2A, ADAM23, ADNP2, AFAP1, AFF4, AGO4, AGT, AKAP10, AKAP5, AKT3, ALCAM, AMMECR1L, AMOT, AMOTL1, ANKRD12, ANKRD28, AP2B1, APP, AREL1, ARFGAP3, ARFGEF2, ARHGAP12, ARHGAP18, ARHGAP35, ARHGAP5, ARHGDIA, ARID2, ARL8B, ARMCX2, ARPC1B, ARRDC4, ASH1L, ASXL1, ASXL2, ATF6, ATG13, ATP13A3, ATP6V1A, ATP6V1G1, ATXN7L3, AXIN2, B3GNT2, B4GALNT3, B4GALT1, BAZ2A, BBS7, BCAP29, BCL7A, BFAR, BRWD1, BSDC1, BTAF1, BTRC, BUB3, C11orf58, C5orf24, C6orf120, C6orf89, CAB39, CACNA2D1, CACUL1, CALM1, CALU, CAMTA1, CAMTA2, CAPRIN1, CAPZA2, CASK, CBFB, CBX5, CBX6, CC2D1B, CCDC85C, CCNC, CCND3, CCNT1, CCNT2, CCT4, CD164, CD2AP, CDC27, CDC37L1, CDC50A, CDC7, CDH1, CDK17, CDS1, CDS2, CDV3, CELF1, CEP83, CFLAR, CGGBP1, CHD3, CHD6, CHD7, CHORDC1, CHPT1, CIDEB, CLASP1, CLCN3, CLNS1A, CNIH1, CNOT4, CNOT6L, COL12A1, COMT, COPS7A, COPS7B, CPD, CPEB2, CPSF7, CRIM1, CRK, CRKL, CSDE1, CSNK1A1, CTNNB1, CTSA, CUL2, CUX1, CYLD, CYP26B1, DCAF10, DCAF7, DCP1A, DCP2, DCTN4, DCTN5, DDAH1, DDX17, DDX3X, DESI1, DHX15, DLD, DNAJB4, DNAJC10, DNAJC16, DYNC1LI2, DYNLL2, DYRK2, E2F3, ECHDC1, EDC3, EEF1D, EGLN1, EIF2AK2, EIF2B5, EIF3A, EIF4EBP2, EIF4G1, ELK4, ELL, ELL2, ELMO2, EMB, EMC2, ENAH, ENSA, ENTPD4, ENTPD5, ENTPD6, EPC1, ERLIN2, ETNK1, FADS2, FAM204A, FAM217B, FASN, FBXO21, FBXO3, FBXW7, FNDC3A, FNDC3B, FOXK1, FRMD4B, FYCO1, FZD6, GALNT1, GALNT11, GALNT2, GALNT7, GATAD2A, GDI2, GEMIN4, GGA2, GLG1, GNA12, GNAI3, GOLGA1, GOLT1B, GOSR1, GPAM, GRB2, GUCD1, HAPSTR1, HDGF, HECTD4, HELLS, HELZ, HGF, HIPK1, HNRNPA2B1, HNRNPLL, HNRNPU, HOXA10, HSDL2, HSP90AB1, ILF3, IPO7, IPO8, IRF2BP2, IRGQ, ISOC1, IST1, ITPR1, IVNS1ABP, JARID2, KANK1, KATNAL1, KATNBL1, KCTD10, KDSR, KHNYN, KIF1B, KIF21A, KIF2A, KIF5A, KIF5B, KIFAP3, KLHL15, KLHL28, KLHL9, KMT2C, KPNA1, KPNB1, KRT18, KTN1, LAMP2, LATS1, LATS2, LENG8, LMAN2L, LRBA, LRIG1, LRIG2, LRPPRC, LRRK1, LUZP1, LYPLA2, MAP2K1, MAP3K7, MAP7, MAPK8, MAPK9, MAST4, MAX, MBIP, MBNL2, MBP, MCL1, MDN1, MED13, MIDEAS, MINK1, MIPOL1, MLLT6, MNT, MON2, MORF4L2, MPZL3, MRPS25, MSL1, MTFR1L, MTHFR, MTMR2, MTMR3, MTMR4, MYADM, MYL12A, MYO5A, N4BP1, NAA25, NAPG, NCLN, NCOR2, NECAP1, NF1, NFATC3, NHLRC2, NIN, NKAP, NOL4L, NONO, NOTCH2, NPEPPS, NPLOC4, NPM1, NRBP1, NSF, NUCKS1, NUP50, OGT, OMA1, OTUB1, OTUD3, OTUD4, PABPN1, PAFAH1B1, PAFAH1B2, PAFAH2, PAG1, PAK2, PAQR3, PBX3, PCGF5, PCMT1, PDCD4, PDIA6, PDP1, PDP2, PDRG1, PDZD8, PHF3, PIAS1, PIAS2, PIGB, PIGO, PISD, PKN2, PLEKHA1, PLEKHA5, PLSCR4, PMP22, PNISR, PNP, POLR2B, POLR2D, PPFIBP2, PPIF, PPIG, PPIL2, PPM1A, PPM1D, PPP1R11, PPP1R21, PPP2R1A, PPP2R1B, PPP6C, PPT2, PRDM4, PRKAB2, PRKAR2A, PRRC2B, PRRC2C, PSAT1, PSKH1, PTPN3, PTPN4, PTTG1IP, PXYLP1, QKI, RAB10, RAB11A, RAB11FIP2, RAI14, RAN, RANBP6, RAP2A, RAPGEF2, RASGEF1B, RBM25, RBM6, RBPJ, RC3H2, RECQL, REEP5, REST, RFK, RFX3, RGS5, RHBDD1, RHOBTB3, RIC1, RICTOR, RNF138, RNF144B, RNF149, RNF187, RNF217, RNMT, RORA, RPRD1B, RPS6KA3, RRAGA, RSBN1, RTN4, SAMD8, SAR1B, SCAMP4, SCARB2, SCD, SEC22C, SENP5, SERINC3, SESN1, SESTD1, SFXN1, SGK1, SGPL1, SH3BGRL2, SH3BP5L, SKIL, SLC20A2, SLC25A22, SLC25A39, SLC30A7, SLC31A1, SLC35G1, SLC38A9, SLC39A10, SLC39A14, SLC44A1, SLC5A3, SLC7A2, SMAD2, SMYD5, SNRK, SNX16, SOCS6, SON, SPCS3, SPEN, SPPL2B, SPRED1, SPRTN, SPRYD3, SPTLC2, SRPK1, STAU1, STK38, STOM, STXBP3, STYX, SUCO, SYNJ1, SZRD1, TAOK1, TAOK2, TBC1D13, TBC1D20, TBPL1, TCF12, THTPA, TLK1, TMBIM6, TMCC1, TMED7, TMEM100, TMEM115, TMEM127, TMEM144, TMEM245, TMEM87A, TMEM87B, TMOD3, TMTC4, TNFAIP1, TNPO1, TNPO3, TP53INP1, TRAM1, TRIM2, TRIM35, TRIM44, TSC22D1, TSPAN3, TTC14, TTC39B, TXNRD1, U2SURP, UBAP1, UBE2D3, UBE2R2, UBE3A, UBE4A, UBE4B, UBFD1, UBR3, UHMK1, URB2, USO1, USP11, USP14, USP19, USP25, VAMP7, VCP, VDAC3, VEGFA, VEZT, VMA12, VTA1, WDR82, WEE1, WIPI2, XPC, XPO1, XPO7, YAP1, YRDC, YTHDC1, ZBTB34, ZBTB46, ZC3HC1, ZCCHC2, ZFYVE1, ZHX1, ZMAT3, ZMPSTE24, ZNF207, ZNF277, ZNF326, ZNF592, ZNF622, ZNRF2, ZNRF3

Column: 12711_2021_632_MOESM11_ESM.xlsx-TableS10_LIVER-Unnamed_11
Genes (398): ADAM10, ADAMTS9, ADD3, ADNP, AGO1, AGO2, AKIRIN1, ANKFY1, ANKHD1, ANKRD44, ANKRD50, ANKRD52, AP1G1, APAF1, ARL6IP1, ASAP1, ASF1A, ASH1L, ASXL1, ATF4, ATMIN, ATP11B, ATP13A3, ATP6V1B2, ATP6V1C1, ATP8A1, ATR, ATXN1, AUH, AZI2, AZIN1, B4GALT5, BCAP29, BCAT1, BCLAF1, BLTP1, BNIP3L, BRWD1, BTAF1, BTBD7, BZW2, C5orf15, C6orf62, CA2, CAB39, CACUL1, CACYBP, CAMTA1, CAPRIN1, CBL, CBX5, CCAR1, CCDC186, CCDC6, CCNG1, CCNL1, CCNT2, CDIP1, CDK17, CDS2, CEP44, CFL2, CGGBP1, CHD7, CIPC, CKAP5, CLCN3, CLK4, CLOCK, CNOT1, CNOT8, COL1A1, CORO1C, CPEB4, CPOX, CPSF4, CRIM1, CRLF3, CSE1L, CSNK1G3, CSTF2T, CUL3, CXCL12, DAB2, DCBLD2, DCP2, DHX15, DHX9, DMXL2, DNAJB14, DUSP5, DYNC2LI1, DYRK1A, EGFR, EI24, EIF1AD, EIF4EBP2, EPAS1, EPB41L3, EPS15, ERH, ESR1, ETNK1, EXOC8, FAF2, FAM171B, FAM199X, FASN, FBXL4, FERMT2, FOXK1, FRZB, G2E3, GCC2, GCLM, GHITM, GJA1, GLS, GLYR1, GMPS, GNPDA1, GOLM1, GPBP1, GSK3B, GXYLT1, HAPSTR1, HBS1L, HDAC2, HDAC7, HEBP1, HHIP, HIF1AN, HMGB2, HMGCS1, HNRNPR, HNRNPU, HSP90B1, HSPA12A, IGSF8, IL6R, IL6ST, INPP5A, INSIG2, IPO5, ITGAV, ITGB1, IVD, IWS1, JADE3, JARID2, JMJD1C, KIF1B, KLF10, KLF3, KLHL15, KLHL28, KPNA1, KPNA4, KPNA5, LAMP1, LANCL1, LASP1, LBR, LCOR, LPIN1, LRBA, LRIG1, LSM3, LUC7L3, MACF1, MAP2K4, MAP3K1, MAP4K4, MAPK1IP1L, MAPRE1, MARCKS, MAT2A, MBNL1, MCFD2, MCL1, MED4, MEF2C, MEIS1, MEIS2, MEMO1, MET, MOGS, MSMO1, MYL12A, MYNN, MYO6, N4BP1, N4BP2L1, NAA50, NCK1, NCKAP1, NCOA1, NCOA2, NCOA3, NCOA6, NDFIP2, NEK6, NEK7, NFATC3, NHLRC2, NIPA1, NISCH, NLK, NNT, NR6A1, NUAK1, NUCKS1, NUDT21, NUDT3, NUFIP2, NUP133, NUP50, OPA1, ORMDL1, OSBPL8, OTUB1, OXCT1, PABIR2, PAFAH1B2, PAK2, PAK3, PALLD, PALS1, PANK3, PAXBP1, PBRM1, PCDH7, PCF11, PCNP, PDE7A, PDIA6, PDK4, PDLIM5, PDPK1, PHF10, PIP4K2B, PJA2, PKIA, PKP4, PLEKHF2, PNRC1, PNRC2, PPIF, PPIG, PPM1K, PPP1CB, PPP1R12A, PRDX4, PRKCB, PRR14L, PSD3, PSEN1, PTAR1, PTBP3, PTP4A2, PTPN4, PUM2, QKI, RAB11FIP2, RAD21, RAI14, RASSF2, RBM12B, RBM26, RC3H2, RCBTB1, RCHY1, RFX7, RGS5, RHOBTB3, RMND5A, RNF138, RNF38, RSF1, RTF1, RUFY2, RYBP, S100PBP, SAFB, SATB1, SATB2, SBNO1, SCAF4, SEC23A, SEC23IP, SEC24A, SEL1L, SEMA6D, SERBP1, SESN2, SGK1, SIPA1L1, SLC1A1, SLC25A24, SLC25A27, SLC25A36, SLC25A4, SLC30A1, SLC38A2, SLC39A10, SLC7A1, SLC7A6OS, SLTM, SMAD2, SMAD5, SMS, SNAP23, SNRK, SPCS3, SPOPL, STK38L, STK4, STT3B, STX12, STX17, STXBP6, SUCO, SYNJ1, TBC1D15, TET2, TET3, TGFBR2, TGFBR3, TGIF1, TLK1, TM9SF3, TMCC3, TMED10, TMED5, TMEM150C, TMEM181, TMEM245, TMEM38B, TMEM64, TMEM68, TMEM70, TMEM87B, TMOD2, TMTC3, TNPO1, TNRC6B, TNRC6C, TOP2B, TOPORS, TPM1, TRIB1, TRIM2, TSC22D1, TSNAX, TTC3, TTC33, TXNRD1, UBE2D1, UBE2D3, UBE2K, UBE2R2, UBE2Z, UCHL5, UHMK1, USP37, USP53, USP6NL, UTRN, VAPA, VCAN, VLDLR, VPS29, VRK3, VTI1B, WASF2, WBP2, WDR33, WDR35, WNK1, WSB1, WTAP, XIAP, XPO1, XRCC5, YIPF4, ZBTB1, ZBTB18, ZBTB25, ZBTB34, ZBTB41, ZC3HAV1, ZC3HC1, ZCCHC2, ZFYVE16, ZKSCAN1, ZMYM2, ZNF189, ZNF292

Column: 12711_2021_632_MOESM11_ESM.xlsx-TableS10_LIVER-Unnamed_20
Genes (710): ABAT, ACAP2, ACAT2, ACBD3, ACBD5, ACOX1, ACP2, ACSL4, ACTR1A, ACTR2, ADAMTS1, ADPGK, AFF4, AGO1, AGO2, AGPS, AHR, AIMP1, AK3, AKAP10, AKAP9, AKTIP, ALDH2, ALDH5A1, AMD1, AMOTL2, ANKLE2, ANKRA2, ANKRD13A, ANKRD49, AP1G1, AP3B1, APPBP2, APPL1, AR, ARHGAP18, ARHGAP30, ARID4A, ARID4B, ARID5B, ARL6IP5, ARMCX3, ARPC5, ARRDC4, ASAP2, ASB7, ASH1L, ASXL2, ATF2, ATG12, ATG5, ATL2, ATL3, ATP11B, ATP13A3, ATP1A1, ATP2A2, ATP6AP2, ATP6V0A2, ATP6V1A, ATP6V1C1, ATP9B, ATRX, AVL9, AZIN1, BAZ2A, BAZ2B, BCAP29, BCL7A, BCLAF1, BDP1, BECN1, BIRC6, BLOC1S6, BMPR2, BNIP3L, BRD3, BRWD1, BTBD7, BTRC, C11orf58, C21orf91, C3orf38, C5orf15, C5orf24, CALM1, CAMK2D, CANX, CAPN7, CAPZA1, CASP3, CBFB, CCDC117, CCDC186, CCDC25, CCDC6, CCDC71L, CCDC85C, CCDC97, CCNG1, CCNT1, CCNT2, CCNY, CCT4, CCT8, CD164, CD2AP, CDC27, CDC37L1, CEP120, CEP135, CEP43, CERK, CERS5, CFDP1, CFL2, CHD1, CHD7, CHD9, CHIC1, CHML, CHMP1A, CHMP2B, CHMP4B, CHORDC1, CLCN3, CLNS1A, CNIH1, COBLL1, COL12A1, COL1A2, CPD, CPEB2, CPEB4, CPOX, CPSF6, CRTAP, CSDE1, CSE1L, CSNK1A1, CSNK1G1, CSTF2T, CTDSPL2, CTSC, CUL2, CUL3, CUL5, CXADR, CYB561, DCAF12, DCP1A, DCP2, DCUN1D4, DDIT4, DDX17, DDX21, DDX3X, DDX5, DENND1B, DENND4A, DENND4C, DENND5B, DESI2, DGKZ, DHX15, DHX36, DHX40, DIDO1, DLG5, DLGAP4, DMXL2, DNAJB4, DNAJC13, DNAJC3, DNAJC9, DNMT3A, DONSON, DPY19L3, DRG1, DSC2, DSCC1, DYNC1LI2, DYRK2, E2F3, EDC3, EDEM3, EEA1, EED, EFCAB14, EFR3A, EHF, EIF1AX, EIF3A, ELL, ELL2, ELOVL5, EMB, EMC4, EML4, ENPP4, EOGT, EP300, EPAS1, EPB41L2, EPB41L4B, ESYT2, ETV1, ETV3, EXOC2, EXOC4, EXOC5, FAF2, FAM13A, FAM168B, FAM199X, FAM8A1, FAM91A1, FBXL20, FBXO21, FBXO22, FBXO33, FBXO5, FBXW7, FCHSD2, FEM1C, FNDC3A, FOXA1, FOXJ3, FRMD6, FRS2, FRZB, FUBP3, FUCA1, FXR1, FYCO1, FYRD1, FZD6, GAB1, GALNT1, GALNT2, GALNT7, GARRE1, GEMIN6, GFM1, GIGYF2, GLCCI1, GLS, GMEB2, GNAI2, GNAQ, GNPDA1, GOLGA1, GRB10, GTF2E2, GTF3C4, GXYLT1, H6PD, HBS1L, HCFC2, HDIP1, HECTD2, HIPK1, HIPK3, HNRNPU, HSD17B12, HSPA4, HSPA5, HTATSF1, HYCC1, HYOU1, IBA57, IBTK, IDI1, IFFO2, INIP, INSIG1, INTS2, IPO7, IRF4, IRS2, ITGAV, ITPK1, ITSN2, IVNS1ABP, JADE3, JAK1, JDP2, JOSD1, KBTBD6, KCTD20, KDM3A, KDM5B, KHNYN, KIAA0930, KIF1B, KIF2A, KIF5B, KITLG, KLF10, KLF11, KLF13, KLF3, KLF9, KLHDC10, KLHL15, KLHL18, KLHL20, KLHL28, KMT2C, KMT2E, KPNA1, KPNA2, KPNA6, LAMA4, LAMP2, LARP4, LATS1, LCOR, LDHA, LDLR, LDLRAP1, LGALSL, LGR4, LHFPL2, LIFR, LIMA1, LIN7C, LMNB1, LPGAT1, LRCH3, LRP11, LRRC58, LRRC8C, LYPLA1, LYRM7, MAF, MAFG, MAGI3, MAN1A2, MAP3K1, MAP3K7, MAPK6, MAPK8, MAPRE1, MARCKS, MAT2A, MBNL2, MCF2L, MED6, MEF2D, MFAP3L, MFSD6, MIDEAS, MIMS2, MLLT10, MNT, MRPS5, MSH2, MSL2, MTDH, MTF2, MTMR12, MXD1, MYO1B, MYO5A, MYO6, MYSM1, NAA50, NAP1L1, NAPG, NBR1, NCAPD2, NCKAP1, NCOA2, NCOA3, NCOR2, NDEL1, NDUFS5, NEDD4, NEDD4L, NFATC2IP, NFATC3, NFIB, NFIC, NFYB, NHLRC2, NIPSNAP3A, NLK, NMD3, NOL11, NOTCH2, NOVA1, NR3C1, NRBP1, NT5DC3, NUCKS1, NUFIP2, OGFRL1, ORC2, OTUD4, OTUD6B, P4HA1, PAAF1, PAFAH1B2, PAIP2, PAN3, PANK1, PANK3, PAPOLA, PAQR3, PAWR, PCF11, PCGF3, PDCL, PDE7A, PDE8A, PDK4, PDP2, PDS5A, PDZD8, PER2, PFN2, PGM1, PHACTR2, PHC3, PHF3, PHLDB2, PHTF2, PICALM, PIGA, PIK3CA, PIP4K2A, PIP4K2B, PJA2, PLBD2, PLEKHA8, PLEKHB2, PLXNC1, PM20D2, PMPCB, POGZ, POLK, POLR1F, POLR2B, POLR3D, PPARGC1A, PPHLN1, PPP1CC, PPP2R1B, PPP2R2A, PPP3CB, PPP4R2, PPP6C, PPP6R3, PRDX4, PREPL, PRKAA1, PRKAB2, PRKAR1A, PRLR, PRP4K, PRPF40A, PRPF6, PRR14L, PSMD1, PSMD7, PSME4, PTGFRN, PTP4A1, PTPN11, PTPN3, PUM1, PUM2, PWWP2A, PXK, QKI, R3HDM1, RAB11A, RAB1A, RAB23, RAB31, RAB32, RAB3GAP1, RAB7A, RAB8B, RAI14, RALGPS2, RAN, RAP2C, RAPGEF2, RASA1, RASA2, RASSF8, RB1, RBM12B, RBM26, RBPJ, RC3H2, RCOR3, REEP3, RER1, RFX7, RHOB, RIC1, RICTOR, RIMOC1, RINT1, RIOK3, RMND5A, RNF103, RNF138, RNF139, RNF144B, RNF2, RNF217, RNF220, RNF44, RORA, RPL37A, RPN2, RPS6KA3, RPS6KC1, RRM2B, RRP1B, RSF1, RTCB, RUNX1, S100PBP, SAE1, SAMD4A, SAMD8, SBNO1, SCAMP1, SCYL3, SDCBP, SDR42E1, SEC22C, SEC23A, SEC24A, SEMA6B, SENP2, SENP5, SERINC3, SESN1, SESTD1, SETD2, SETD7, SF3B1, SFMBT2, SFXN1, SGK3, SH2B3, SH3GL1, SIAH2, SKIC3, SKIL, SKP2, SLC12A6, SLC25A36, SLC26A11, SLC38A2, SLC39A10, SLC7A11, SLC7A2, SLC9A8, SMAD2, SMARCA5, SMARCAD1, SMARCD2, SMC6, SMIM14, SMU1, SNTB2, SNX10, SNX16, SOCS6, SOD2, SP3, SPAG9, SPCS3, SPEN, SRSF4, SRSF6, SRSF7, STAG2, STAM2, STAU1, STK17B, STK38L, STK39, STX7, STYX, SUCO, SUV39H2, SUZ12, SYNCRIP, SYNRG, SYPL1, TAOK1, TBC1D10B, TC2N, TCERG1, TEAD1, TET2, TET3, TGFBR3, TIFA, TIMP3, TLE1, TLK2, TM2D2, TM9SF3, TMA16, TMCC1, TMED2, TMED7, TMEM131, TMEM170A, TMEM181, TMEM184C, TMEM59, TMEM87A, TMEM87B, TMF1, TNPO1, TNPO2, TNPO3, TNRC6B, TNRC6C, TOR1AIP2, TP53INP1, TPRG1L, TRA2A, TRAPPC11, TRIM11, TRIM33, TRIM35, TRIM37, TRIM44, TRMT10C, TRNT1, TSC22D1, TSN, TSPAN3, TTC3, TWF1, TYW5, UBA3, UBE2D1, UBE2D2, UBE2D3, UBE2K, UBE2R2, UBE2W, UBE2Z, UBN1, UHMK1, UPF1, USP3, USP37, USP48, VCPIP1, VCPKMT, VLDLR, VOPP1, VPS37A, WAC, WASL, WDR36, WDR75, WDR76, WDR82, WSB2, WWTR1, XBP1, XIAP, XPO1, XPO7, XRN1, YAF2, YBX3, YES1, YTHDF2, YTHDF3, YWHAZ, ZBTB11, ZBTB18, ZBTB25, ZBTB34, ZBTB41, ZC3HC1, ZCCHC14, ZCCHC2, ZFAND5, ZFC3H1, ZFP36L2, ZHX1, ZKSCAN1, ZMYND11, ZNF146, ZNF507, ZNF518A, ZNF521, ZNF567, ZNF664, ZNF770, ZNF800, ZNHIT6, ZRANB2, ZYG11B

Column: 12711_2021_632_MOESM11_ESM.xlsx-TableS10_LIVER-Unnamed_29
Genes (90): ACSL4, ADAM12, ADCY6, AGO1, AKAP10, AKT2, AMMECR1L, AMPD2, ANKRD52, ARFGEF2, ARHGAP1, ARHGDIA, ATP13A3, ATP6V1H, BCAT1, C11orf68, CC2D1B, CD47, CDK16, CDS2, CHD1, CMTM4, CNOT6, COL12A1, CTSB, DDX17, DMWD, E2F3, EEF1D, ELK4, ENTPD6, FAM76A, FBXO5, FLOT2, FMR1, GALNT7, GNS, HAPLN3, HK1, HNF4A, ILF3, IRF2BP2, KIF2A, LCOR, LMNB2, MAPT, MEX3C, MIER1, MTA2, MTHFR, MTMR9, MXD4, MYADM, NFE2L1, NFKBIA, NID1, NISCH, PACS1, PANK2, PARVA, PDGFRA, PDGFRB, PEA15, POLR3E, PPP1CA, RAB11FIP2, RAI14, RBM12B, RBM14, RCAN1, RFX3, SERPINE1, SNX17, SOAT1, STC1, STK38L, STX12, TBCK, THBS1, TMEM245, TMLHE, TNPO1, TRIM41, USP8, VCL, WASF2, WDFY1, XBP1, XPO4, YY1

Column: 12711_2021_632_MOESM11_ESM.xlsx-TableS10_LIVER-Unnamed_38
Genes (310): ABCB7, ACBD3, ACBD5, ACVR1, ADAT1, ADAT2, AGFG1, AGO1, AGRN, ANKRD12, ANKRD13C, ANKRD52, ARAP2, ARF4, ARHGAP1, ARHGAP12, ARID4B, ARID5B, ARL6IP1, ASAP1, ATG4D, ATP11A, ATP2A2, BAZ2A, BMPR2, BTBD7, BTF3L4, CANX, CAPRIN1, CAV2, CBFB, CBX5, CCDC126, CCNG1, CD2AP, CDC50A, CDK19, CDK6, CDKN1A, CDS1, CDV3, CEP120, CHCHD3, CHD9, CHTOP, CLIC4, CLIP1, CLTC, CMTR2, CNIH1, CNOT6, CNOT7, COL6A3, COPZ1, CPEB4, CSF1, CUL3, CXCL12, CYLD, DAAM1, DCBLD2, DCP2, DDR1, DDX17, DDX6, DENND4A, DLG1, DOCK9, DPP8, DYNC1LI2, DYNLL2, EGFR, EGLN3, ELL, ENDOD1, EOGT, EPC1, EPS15, ERMP1, ERP44, EXOC5, FBXO28, FRMD6, FXR1, FYCO1, FZD6, GADD45A, GADD45B, GBE1, GCC2, GMFB, GNPNAT1, GOLT1B, GRB10, GTF2H1, HCFC2, HECA, HIPK3, HOXA3, HOXA5, HPRT1, HSPA8, IL6ST, INO80, INSIG1, IRF1, IRF6, ITGA6, ITGB1, ITPK1, JADE1, JARID2, KCTD20, KDM2A, KDM5B, KLF13, KLF3, KLHL15, KLHL20, KMT2C, KMT2E, KPNA1, LAPTM4A, LARP4, LBR, LCOR, LDHA, LDLR, LGALSL, LIPA, LMTK2, LONRF1, LONRF3, LPGAT1, LRIG1, LYPLA1, M6PR, MACF1, MACIR, MAGI3, MAT2B, MAVS, MBD2, MBNL1, MDFIC, MDM4, MEIS1, MET, MFSD6, MID1IP1, MIER1, MLLT10, MLLT6, MMGT1, MMRN1, MSMO1, MTMR10, MTMR12, MTMR9, NAA30, NAA50, NDEL1, NFIB, NFYA, NPTN, NRBF2, NREP, NUCKS1, NUDT3, NUFIP2, OTUD3, OTUD4, PAFAH1B1, PHAF1, PHAX, PHC3, PHF3, PIGA, PIKFYVE, PLEKHF2, POLRMT, PPP1R15B, PPP2R5E, PRKAA1, PRKD3, PRNP, PRRG4, PSAP, PTGES3, PTP4A1, PTP4A2, PTPN4, PXK, QKI, RAB14, RAB34, RAB3GAP2, RALGAPA2, RALY, RAP2C, RBBP5, RBBP8, RBM25, RBM8A, RBMS2, RC3H2, REST, RFX7, RIC8B, RLIM, RNF26, RNF34, RNF38, RNF41, RPS6KA5, SAMD8, SAR1B, SASH1, SATB2, SBF2, SCO1, SECISBP2L, SERINC3, SERPINE2, SERTAD2, SESN2, SESTD1, SLC16A7, SLC38A2, SLC44A1, SLMAP, SMAD5, SMARCD2, SNAP47, SNIP1, SNX2, SOCS6, SON, SPATA2, SPEN, SPOPL, SRPK1, SRSF7, STAT3, STX6, SUGT1, SYNCRIP, SZRD1, TAF4, TAF5L, TARDBP, TBC1D10B, TERF2, TEX2, TGFBR2, TGFBR3, THOP1, THRA, TMEM170A, TMEM245, TMEM87B, TMOD3, TNFRSF1B, TNPO1, TNRC6B, TNRC6C, TNS1, TOM1L2, TOR1AIP2, TP53INP1, TRIB1, TRIM37, TRIP4, TSC1, TSC22D1, TSHZ1, TTC3, TTC39C, TUBGCP4, TWF1, TXNIP, UBAP2L, UBC, UBE2D3, UBE2K, UBE2W, UBE3B, UBE4B, UGT8, ULK2, USP33, USP47, VCF1, VCPKMT, VGLL4, VPS13D, VPS37A, WASL, WDR1, WDR33, WDR36, WDR47, ZBTB18, ZBTB35, ZBTB47, ZCCHC14, ZFC3H1, ZMAT3, ZNF567, ZNF800

Column: 12711_2021_632_MOESM11_ESM.xlsx-TableS10_LIVER-Unnamed_47
Genes (70): ACVR1B, AKT3, ANKRD52, ARFGAP3, ARHGDIA, ARPC2, BSDC1, CALR, CC2D1B, CELF1, CFLAR, CHLSN, COPS7B, CRAT, CSNK1D, CUEDC2, EFTUD2, EIF4EBP2, ELAVL1, EMC10, FBLN5, FLNA, FNDC3A, FSTL1, GBF1, GPI, HDAC3, HMGCS1, HNRNPA2B1, HNRNPU, IBA57, INSIG1, KIF5A, KLHDC10, MAZ, MRPS9, MRTO4, NAA50, NCLN, NDEL1, NPM1, NREP, NUP214, PABPN1, PAFAH1B1, PCMTD1, PER1, POFUT1, PPIL2, PPM1F, PPP1CC, PRDM2, PTPRF, RAF1, RBM25, RBM26, RMND5A, SDC1, SF3A3, SH3PXD2A, SIK3, SLC39A1, TAOK2, TRIM11, UBE2O, UBE2Z, UBXN4, VCL, XPNPEP3, ZZEF1

Column: 12711_2021_632_MOESM11_ESM.xlsx-TableS10_LIVER-Unnamed_56
Genes (92): ADAM10, ADPGK, AP3B1, ARPC2, ARPC5L, ASPH, ATP13A3, ATP1B1, ATRN, ATXN10, CASP7, CCDC71L, CCT2, CCT4, CELF1, CUX1, CYTH1, DENND2C, DYM, EIF4A2, ERC1, FERRY3, FUBP1, GLYR1, GOLM1, GOLT1B, HEATR1, HIF1AN, HNRNPR, INTS10, IPO7, IRS2, ITM2A, KDM5B, LBR, LCOR, LEPROT, LPGAT1, LRRC8C, MDM4, MED13L, MYL12A, NAMPT, NDRG1, NIPA1, NME1, NSMAF, NT5C3A, PCGF5, PCNP, PDE7A, PRDM2, PTGES3, QKI, RANBP2, RCBTB1, RIC8B, RIMOC1, RMND5A, ROCK1, RRN3, SECISBP2L, SHC1, SLC25A13, SLC35E2B, SLC7A7, SMNDC1, SPARC, SPATA2, SPCS3, SREK1IP1, STK38, STK4, SUDS3, TEAD1, TGFBR3, THBS1, TMEM127, TMEM138, TMEM181, TP53INP1, TPM1, TSN, UBR5, UHMK1, USP28, VAPA, VCL, VGLL4, ZKSCAN1, ZMYM2, ZNF12

Column: 12711_2021_632_MOESM11_ESM.xlsx-TableS10_LIVER-Unnamed_65
Genes (75): ANKRD27, ARMC8, CELF1, CELSR2, CLSTN1, CNST, COL1A1, CTNND1, DDX5, DMWD, DUSP14, EEF1D, EXOC7, EXT1, EZR, FRMD4A, GNB1L, HDGF, HECTD4, HMGB2, HNRNPA1, HNRNPU, HNRNPUL1, IFT54, INSIG1, IRAK1, IRF4, KIF5A, LIG1, LSM14B, MACF1, MAP2K4, MICAL2, MNT, NCOA3, NDC1, NDE1, NFXL1, NUFIP2, PATZ1, PHACTR2, PIP4K2B, PM20D2, PPFIBP2, PRR14L, PUS7, RNF4, RPTOR, SAMD4A, SCAMP2, SH2B1, SIGMAR1, SLC39A14, SMCHD1, SNRNP70, SPRYD4, SUCLG1, TAOK2, TBC1D22A, TEAD1, TGM2, TMEM222, TOR1AIP2, TPM4, TRA2B, TRPC4AP, TUBB, TUBB6, TXLNA, UPF1, UQCC1, USP25, VEGFA, VEZF1, ZBTB34

Column: 12711_2021_632_MOESM11_ESM.xlsx-TableS10_LIVER-Unnamed_83
Genes (148): ABAT, ACACA, ADAM10, ADARB1, AGO1, AMBRA1, AMOTL2, ARHGAP12, ARHGAP26, ARID5B, ARL2BP, ARL8B, ATG13, ATL3, ATRX, BMF, BUB3, C3orf38, C6orf120, CACUL1, CALD1, CAND1, CCDC117, CELF1, COPS3, CRKL, CRP, CSNK1G3, CTSD, CUL4A, CUX1, CXCL12, DCBLD2, DCP2, DMXL2, DRC4, DYM, DYRK1A, E2F3, EIF5B, EMB, ENAH, ENTPD7, FARP1, FBXO5, FKBP15, FSTL1, GALNT10, GFM1, GFPT1, GLS, GNAI1, HIPK3, HNRNPU, IGF1R, IPO9, JADE2, JADE3, KANSL3, KBTBD6, KCTD20, LMNB2, LPGAT1, MAGI1, MAP7D1, MAPK1, MAPT, MBP, MET, MIER1, MKRN1, MSH2, MTDH, MTMR3, N4BP1, NFATC3, NFRKB, NR3C1, NUAK2, NUFIP2, OXCT1, PAPOLA, PARP1, PDXK, PEX2, PIGT, PIK3R1, PLCXD3, PLEKHA3, POLR1A, PPM1L, PRDX4, PREB, PRMT5, PRRC2B, PSKH1, PTPN1, RAB10, RAB18, RAB22A, RAD21, RAPGEF5, RBM14, RBM26, RNF139, RORA, RPN2, RRP1B, SCAMP2, SDC1, SEC61A1, SENP5, SERTAD2, SLC25A36, SLC35H1, SLC7A11, SLC7A5, SMARCD1, SMG5, SOX6, SPATA2, SPTAN1, SPTLC2, SQSTM1, SRBD1, SRSF10, SRSF4, SSR1, STARD4, STEAP4, SUCO, TAOK1, TCF12, TIPRL, TMEM214, TMEM59, TMEM97, TWSG1, UMPS, USP22, VEZF1, VPS25, VPS35, XPR1, YTHDF1, ZFP36L2, ZKSCAN1, ZNF507

Column: 12711_2021_632_MOESM11_ESM.xlsx-TableS10_LIVER-Unnamed_92
Genes (143): ACSL3, AGO2, AHR, AMOTL1, AMOTL2, ANKRD52, ARF6, ARHGEF3, ARID4A, ARL5A, ASH1L, ASPH, ATP11B, BAP1, BRMS1L, CAB39, CAMSAP2, CASP8AP2, CCDC127, CDK16, CDK2, CFL2, CITED2, CNEP1R1, CNIH4, CNOT4, CNOT6, CPD, CPEB4, CRK, CRKL, CSNK2A2, CTDSPL2, EIF4E2, EPS8, ERC1, ERGIC2, EVI5, FBXO22, FBXW7, FEZ2, FNBP4, FRS2, FSD1L, FSTL1, FXR1, GMFB, HIPK1, HIPK3, HNRNPH1, HNRNPU, HSPA9, IPO7, ITPR1, KANK2, KDSR, KLF4, KRAS, LMAN1, MAP4K5, MAPRE1, MCFD2, MED1, MEX3C, MKLN1, MPRIP, NCOA3, NCOR2, NDFIP2, NFIA, NIN, NKTR, NOL4L, NR3C1, NRBP1, PAIP2, PAK2, PAM, PI4K2B, PIP4K2B, PISD, PKIA, PLCG1, PPP1R9B, PTP4A1, PTPN14, PTPN4, QKI, RAC1, RAD21, RAN, RANBP9, RAP1B, RASA2, RASSF8, RBFOX2, RC3H2, RCHY1, RGL1, RHOA, RNF2, SAMD8, SCARB2, SECISBP2L, SESN1, SFXN1, SH3PXD2A, SHOC2, SLC25A36, SLC35F5, SLC38A2, SMAD2, SMARCAD1, SPIN1, SURF4, SUZ12, SYNCRIP, SYVN1, SZRD1, TAF12, TAF4, TAOK1, TRIM33, TSC22D2, TUBB, TXNDC12, UBE2D1, UBE2K, UBE2W, UBE2Z, UBQLN1, UHMK1, VAPA, VBP1, VEZF1, VLDLR, WDR82, WWC3, XIAP, ZBTB34, ZBTB35, ZCCHC14, ZNF638

Column: 12711_2021_632_MOESM11_ESM.xlsx-TableS10_LIVER-Unnamed_101
Genes (31): ARHGDIA, ARID4B, ATL3, ATXN7L3, BRWD1, BTAF1, CACUL1, CHD6, CPSF2, G3BP2, GLIPR1, KLHDC10, MRPS27, MTMR10, MYO1B, NCOA2, NFIA, PRRC2C, PUM2, PWWP2A, RBFOX2, RER1, SIRT1, SLAIN2, SLC39A14, SMC2, SPRED1, SPRTN, SYPL1, TRPC4AP, TSC22D2
